Paper: PMC9123419
Gene lists read by software from the paper's tables and supplementary files (Rummagene). Names were converted to human gene symbols, whatever the organism studied; row order is not kept.

Column: 1934381.f2.docx-0-Gene
Caption: Table S2: negative gene associated with PRDM1 in LinkedOmics database  Click here for additional data file
Genes (126): ACOT8, AGFG2, ALG5, ALKBH4, ALKBH7, ARFIP2, ATG4D, ATP5MC2, BUD23, C19orf73, C1orf56, C6orf136, CACFD1, CAMSAP3, CDC34, CHCHD2, CHCHD5, CISD3, COA3, COMTD1, COQ4, DDRGK1, DHPS, DHRS13, DNAJB2, DPM3, ECI1, ECSIT, ENDOG, FIS1, FIZ1, FN3K, FOXA2, FOXP4, GET4, GFER, GPAA1, HACL2, HAGH, HDAC11, HID1, ICA1, INPP5J, IRF2BP1, JAGN1, JTB, KIF9, KLHDC9, LCMT1, LIAS, LSM4, MAGIX, MANBAL, MANEAL, MCAT, MCRIP2, MDH2, METTL25B, MICOS13, MLST8, MMAB, MNX1, MRPL38, MRPL57, MRPS26, MRPS34, NAXD, NDUFA7, NDUFB10, NDUFB11, NDUFB7, NDUFC1, NDUFS6, NECAB3, NHP2, NPRL2, NR2F6, NTHL1, NUDT16L1, OARD1, P4HTM, PAM16, PCBD1, PDRG1, PICK1, PMVK, POLD2, POLR2I, POP7, PPP1R16A, PTGES2, PTOV1, PXMP2, PYCR3, RAB17, RAB3D, RABL6, ROMO1, SDHAF1, SERGEF, SLC33A2, SPR, STARD10, STK16, STUB1, SURF1, SURF2, SURF6, TIGD5, TIMM13, TLE5, TMEM186, TMEM205, TOLLIP, TPRN, TRAP1, TSEN54, TSTD1, TUSC2, UFSP1, WDR13, WDR25, ZFAND2B, ZFTRAF1, ZNF511, ZNF696
